Paper: PMC12665423
Source: Rummagene, which extracts columns of genes from supplementary tables. Genes are given as human symbols even where the study used another organism, and not in the table's order.

Column: mmc3.xlsx-peptides-Gene_names
Genes (736): A2M, AAAS, AATF, ABLIM3, ABRACL, ACADVL, ACIN1, ACSL1, ACTA1, ACTBL2, ACTG1, ACTL6A, ACTN1, ACTN2, ACTN4, ACTR2, ACTR3, ADAR, AGRN, AHCY, AHNAK, AHSA1, AHSG, AKR1B1, ALB, ALDH1B1, ALDOC, ALYREF, ANXA1, ANXA11, ANXA3, ANXA6, AP2A1, APEX1, APOA1, AQR, ARID1A, ARPC1B, ARPC2, ARPC3, ARPC5, ASNS, ASPH, ATAD3A, ATP2A2, ATP6V0A1, ATP6V0D1, ATP6V1A, ATP6V1B2, ATP6V1E1, ATP6V1G1, ATP6V1H, ATXN2L, AURKB, BAG2, BANF1, BASP1, BAZ1B, BCAP31, BCAS2, BCLAF1, BMS1, BOP1, BUB3, BYSL, C1QBP, C9, CALD1, CAP1, CAPRIN1, CAPZA1, CAPZB, CAV1, CAVIN1, CBX1, CBX3, CCAR2, CCDC152, CCDC86, CCDC9B, CCN1, CCT3, CCT4, CCT6A, CCT7, CCT8, CD44, CD59, CDC5L, CDCA5, CDH2, CEBPZ, CENPB, CENPC, CENPV, CFAP161, CFAP99, CFL2, CHCHD3, CHD4, CHTOP, CILP2, CIRBP, CIT, CKAP4, CKM, CLIC1, CLIC4, CLTA, CLTC, CNN3, COL18A1, COL4A1, COL4A2, COPB1, CORO1C, CORO2B, COTL1, CPSF1, CPSF2, CPSF6, CROCC, CSNK2A1, CSNK2A2, CSNK2B, CSTF2, CTNNA1, CTNNB1, CTTN, DARS1, DBN1, DCAF13, DDOST, DDX1, DDX17, DDX18, DDX21, DDX24, DDX27, DDX3X, DDX42, DDX5, DDX52, DDX54, DEK, DHX15, DHX9, DKC1, DLD, DLST, DNTTIP2, DPF2, DRC2, DSG2, DSP, DYNC1H1, EBNA1BP2, ECHS1, EEF1B2, EEF1D, EEF1G, EEF2, EFHD2, EHD1, EIF2AK2, EIF2S1, EIF2S2, EIF2S3, EIF4A1, EIF4E, EIF5A, EIF6, ELAVL1, EMD, EMG1, ENO1, ENO2, ERH, EWSR1, EXOSC10, EXOSC2, EXOSC4, EZR, F2, F5, FAU, FBL, FBLL1, FEN1, FGF2, FIP1L1, FKBP3, FLII, FLNA, FLNC, FLOT1, FMR1, FN1, FTSJ3, FUBP1, FUS, FXR1, G3BP2, GNAI1, GNAI3, GNB1, GNB2, GNG12, GNL3, GPC1, GPI, GRID2, GRN, GTF2I, GTPBP4, H1-0, H1-1, H1-2, H1-4, H2AC21, H3-7, HADHA, HADHB, HDAC2, HEATR1, HMG20A, HMGA1, HMGA2, HMGB2, HMGN2, HMGN4, HNRNPA0, HNRNPA2B1, HNRNPA3, HNRNPAB, HNRNPC, HNRNPDL, HNRNPH1, HNRNPH2, HNRNPL, HNRNPM, HNRNPR, HNRNPU, HNRNPUL2, HP1BP3, HRNR, HSP90AB1, HSPD1, HSPG2, IGF2BP2, ILF2, ILF3, IMMT, IMP3, IMP4, INCENP, ITGB1, IWS1, JUP, KATNAL2, KDM2A, KGD4, KHDRBS1, KHDRBS3, KHSRP, KIF20A, KIF22, KIF23, KPNA2, KPNB1, KRR1, KTN1, LACTB, LAMA4, LAMTOR1, LAMTOR2, LAMTOR3, LAMTOR5, LASP1, LDHB, LEMD2, LGALS1, LIG3, LIMA1, LIMCH1, LMNA, LMNB1, LMNB2, LMO7, LOX, LRRC59, LRRFIP2, LSM2, LSM4, LSM8, LUC7L2, LUZP1, MACROH2A1, MAK16, MAP1A, MAP1B, MAP4, MATN2, MATR3, MB21D2, MBD1, MBNL1, MDC1, MDH2, MECP2, MELTF, METAP1, MIF, MKI67, MLF2, MND1, MPHOSPH10, MPHOSPH8, MTA2, MTREX, MVP, MYBBP1A, MYH10, MYH13, MYH14, MYH2, MYH4, MYH9, MYL1, MYL6, MYL6B, MYL9, MYLK, MYO1B, MYO1C, MYO1E, MYO5B, MYO6, NAP1L1, NAT10, NCAM2, NCOA5, NEB, NEXN, NFIC, NGDN, NHERF1, NHP2, NIFK, NIP7, NIPBL, NME1, NOC2L, NOC4L, NOL10, NOL11, NOL6, NOLC1, NONO, NOP14, NOP16, NOP2, NOP56, NOP58, NPM1, NPM3, NT5E, NUCLEOLIN, NUDT21, NUP107, NUP133, NUP153, NUP155, NUP160, NUP205, NUP214, NUP35, NUP37, NUP43, NUP54, NUP58, NUP93, NUP98, NXF1, OGDH, OTX2, P4HB, PA2G4, PABPC1, PABPN1, PAK1IP1, PALLD, PARP1, PAWR, PAX6, PCBP1, PCBP2, PCNA, PDCD11, PDIA6, PDLIM7, PDS5A, PES1, PFKL, PFKM, PFKP, PFN1, PGAM1, PGAM5, PHLDB2, PKP4, PLAUR, PLCB4, PLEC, PLRG1, PML, PNN, POLDIP3, POLR2A, POLR2D, POLR2E, POLR2H, POLR2I, PPHLN1, PPIG, PPIL1, PPP1CA, PPP1CC, PPP1R12A, PPP1R9B, PPP2R1A, PPP2R2A, PRC1, PRDX1, PRDX3, PRKCSH, PRNP, PRP4K, PRPF19, PRPF3, PRPF38A, PRPF4, PRPF40A, PRPF6, PRPF8, PSIP1, PSMA2, PSMA4, PSMA5, PSMA6, PSMB5, PSMC1, PSMC2, PSMC3, PSMC4, PSMC5, PSMD12, PSMD13, PSMD2, PSMD3, PSPC1, PTBP1, PTGES3, PUF60, PUM3, PWP2, PYGM, PZP, RAB10, RAB7A, RACGAP1, RACK1, RAD21, RAD23B, RAE1, RAI14, RALY, RAN, RANBP2, RANGAP1, RBBP4, RBM14, RBM15, RBM22, RBM25, RBM28, RBM3, RBM42, RBM7, RBMX, RCC1, RCOR1, RDX, RECQL, RELA, REXO4, RIF1, RNH1, RNPC3, RNPS1, RPA1, RPA2, RPA3, RPF2, RPL10, RPL10A, RPL11, RPL12, RPL13, RPL13A, RPL14, RPL15, RPL18, RPL18A, RPL19, RPL21, RPL22, RPL23, RPL23A, RPL26L1, RPL27, RPL28, RPL3, RPL30, RPL31, RPL32, RPL34, RPL35, RPL35A, RPL36, RPL36AL, RPL37A, RPL38, RPL4, RPL5, RPL6, RPL7, RPL7A, RPL7L1, RPL8, RPL9, RPLP0, RPLP2, RPN1, RPN2, RPRD1B, RPRD2, RPS10, RPS11, RPS12, RPS13, RPS14, RPS15, RPS16, RPS17, RPS18, RPS19, RPS20, RPS21, RPS23, RPS24, RPS25, RPS26, RPS27, RPS28, RPS3, RPS3A, RPS4X, RPS5, RPS6, RPS7, RPS8, RPS9, RPSA, RRAS2, RRBP1, RRP1, RRP12, RRP1B, RRP7A, RRP9, RRS1, RSF1, RSL1D1, RTCB, RTN4, RTRAF, RUVBL1, RUVBL2, S100A10, S100A6, S100A9, SAFB, SAFB2, SAMM50, SAP18, SART1, SCNN1D, SEH1L, SEMA7A, SERPINB2, SERPINB6, SERPINC1, SERPINE1, SERPINH1, SF1, SF3A1, SF3A2, SF3A3, SF3B1, SF3B2, SF3B3, SF3B4, SF3B6, SFPQ, SHROOM1, SIPA1L3, SLC25A3, SLC25A5, SLC2A1, SLTM, SMARCA5, SMARCC2, SMARCE1, SMC1A, SMC3, SMTN, SMU1, SND1, SNRNP200, SNRPA1, SNRPB2, SNRPC, SNRPD1, SNRPD2, SNRPD3, SNRPE, SNRPF, SNU13, SNW1, SOD2, SON, SPTAN1, SPTBN1, SQSTM1, SRP9, SRRM1, SRRM2, SRRT, SRSF1, SRSF10, SRSF7, SRSF9, SSBP1, SSRP1, STOM, STON2, SUMO1, SUPT16H, SVIL, SYNCRIP, TAF15, TAGLN, TAGLN2, TBL3, TCIRG1, TCOF1, TCP1, TEX10, TFAM, THOC2, THOC6, THRAP3, TIAL1, TLN1, TMED10, TMEM109, TMEM201, TMEM209, TMPO, TOP1, TOP2A, TOP2B, TP53BP1, TPM1, TPR, TRIM21, TRIM26, TRIM28, TRIM45, TSLIG3A, TUBA4A, TUBB, TUBB6, TUBB8, TUFM, TWF1, TXN, TXNRD1, U2AF1, U2AF2, U2SURP, UBAP2L, UBASH3B, UBE2I, UBTF, URB1, UTP14A, UTP15, UTP18, UTP3, UTP4, VASP, VDAC1, VIRMA, VRK1, VTN, WARS1, WBP11, WDR12, WDR3, WTAP, XPC, XRCC5, XRCC6, XRN2, YBX1, YLPM1, YWHAG, YWHAQ, YWHAZ, ZC3H14, ZFR, ZNF326, ZNF638, ZYX

Column: mmc3.xlsx-Sheet1-Unnamed_1
Genes (6): DCAF13, TRIM21, TRIM26, TRIM28, TRIM45, UCHL1
